Paper: PMC9873981 (part 3 of 20)
Gene lists read by software from the paper's tables and supplementary files (Rummagene). Names were converted to human gene symbols, whatever the organism studied; row order is not kept.

Column: mmc6.xlsx-BrM68-gene
Genes (2275): AAAS, ABCA7, ABHD17A, ABHD3, ABHD8, ABI2, ACADS, ACAT1, ACBD4, ACER1, ACOX1, ACOX3, ACRBP, ACTB, ACTL6B, ACTMAP, ACTR10, ADAM10, ADAM32, ADAMTSL4, ADAT3, ADCY7, ADCY8, ADD3, ADGRB1, ADGRE5, ADGRL1, ADI1, ADK, ADRA2C, AFF4, AFTPH, AGAP9, AGBL2, AGER, AGFG2, AGO1, AGPAT1, AIMP2, AKAP17A, AKAP5, AKIRIN1, AKIRIN2, AKR1A1, ALDH16A1, ALDH7A1, ALDOA, ALDOB, ALG1, ALKBH4, ALKBH7, ALLC, AMD1, AMELY, AMH, AMHR2, AMIGO2, AMMECR1L, AMN1, AMT, AMZ2, ANAPC16, ANAPC5, ANAPC7, ANGPTL4, ANHX, ANKK1, ANKLE1, ANKRD11, ANKRD12, ANKRD24, ANKRD52, ANKRD61, ANKRD9, ANO8, ANP32E, ANXA2R, ANXA4, ANXA9, AP1G1, AP1M1, AP1M2, AP3D1, AP3M1, AP3M2, AP3S2, AP4S1, AP5S1, APH1A, APOO, ARC, ARF4, ARF6, ARFGAP1, ARHGAP35, ARHGAP45, ARHGEF18, ARHGEF2, ARID2, ARID3A, ARID4B, ARIH2, ARMC7, ARNT, ARPC3, ARPC5L, ARPP19, ARRB2, ARRDC2, ASCC1, ASF1B, ASH1L, ASH2L, ASIC4, ASL, ASMT, ASMTL, ASPRV1, ASTN1, ASXL2, ATAD1, ATAD5, ATCAY, ATF6B, ATG4D, ATP1B3, ATP2A1, ATP2A2, ATP2B1, ATP5F1B, ATP5F1D, ATP5IF1, ATP5MC1, ATP6AP1, ATP6V0E1, ATP6V1G2, ATP6V1G3, ATP8B3, ATXN1L, ATXN2L, AXL, AZU1, B3GALT5, B3GAT1, B3GNT3, B3GNT4, BAAT, BABAM1, BAG4, BAZ1A, BAZ2A, BAZ2B, BBC3, BBIP1, BCL2, BEST1, BICRAL, BIK, BIRC7, BLM, BLMH, BLVRB, BNIPL, BOLA2, BOLA2-SMG1P6, BOLA2B, BORCS5, BORCS7, BPY2, BPY2B, BPY2C, BRD2, BRINP2, BRK1, BRME1, BSCL2, BTBD2, BTG1, BTNL2, BYSL, BZW1, C10orf120, C10orf62, C11orf86, C11orf98, C12orf76, C16orf54, C16orf89, C19orf38, C19orf53, C19orf67, C1QL4, C1QTNF4, C1orf146, C1orf54, C1orf56, C2, C2orf42, C3, C3orf62, C4A, C4B, C4B_2, C5orf24, C6orf15, C8B, C8orf76, C9orf78, CA14, CA5B, CACNA1B, CALCOCO2, CAMKK2, CAMLG, CAP1, CAPN1, CAPN12, CAPZA1, CARF, CARM1, CASC3, CASP10, CAV3, CAVIN1, CBARP, CBLN1, CBX3, CC2D1A, CC2D1B, CCDC117, CCDC124, CCDC159, CCDC17, CCDC200, CCDC62, CCDC88C, CCDC9, CCDC97, CCER2, CCHCR1, CCL1, CCL13, CCL24, CCL26, CCL3L3, CCT4, CCZ1, CD200R1L, CD2BP2, CD302, CD320, CD3D, CD3E, CD3G, CD44, CD68, CD69, CD70, CD99, CDC123, CDC16, CDC25B, CDC37, CDC42EP2, CDC42SE1, CDC42SE2, CDK16, CDK17, CDK2, CDK2AP1, CDK3, CDKL3, CDKN2D, CDR2, CDSN, CDY1, CDY1B, CDY2A, CDY2B, CEBPZOS, CELF4, CEMIP2, CENPB, CENPL, CEP19, CEP68, CEP72, CEP95, CERS2, CERS4, CES1, CFAP119, CFAP210, CFAP46, CFAP99, CFB, CFC1, CFD, CFL2, CFLAR, CGAS, CHAMP1, CHCT1, CHEK2, CHP1, CHPF, CHPT1, CHRNB1, CHST12, CHTF8, CIART, CIB1, CIB3, CIDEC, CLCC1, CLEC12A, CLEC12B, CLEC18C, CLEC1A, CLEC1B, CLEC2A, CLEC2B, CLEC2D, CLEC7A, CLEC9A, CLIC4, CLIP1, CLK1, CLPP, CLSTN1, CLTC, CNBP, CNN2, CNNM2, CNPY3, CNR2, CNRIP1, CNTNAP3B, COA5, COG8, COL11A2, COL20A1, COL22A1, COL9A2, COLEC11, COPB1, COPRS, COPS2, COPS4, COPS9, COQ10B, COQ5, COQ8B, CORO1A, CORO1C, COX6A1, COX6B2, CPNE1, CRB3, CRCP, CREB3L3, CREB3L4, CREBBP, CREBL2, CRELD1, CRHR1, CRLF2, CRLF3, CRMP1, CRTC2, CRTC3, CRYBA1, CSE1L, CSF2RA, CSKMT, CSNK1G1, CSNK1G2, CT47B1, CTAGE15, CTAGE6, CTDSP1, CTDSPL2, CTNNBIP1, CTSK, CTSS, CTXND2, CUL5, CXCL16, CXCR4, CXCR5, CXorf58, CYB5B, CYBC1, CYP17A1, CYP20A1, CYP21A2, CYP2E1, CYP2F1, CYP2S1, CYTH1, CYTIP, DAP3, DAPK3, DARS2, DAZ1, DAZ2, DAZ3, DAZ4, DCAF15, DCAF5, DCAF7, DCTN4, DCTPP1, DCUN1D4, DDA1, DDHD2, DDIT4, DDR1, DDX17, DDX19A, DDX21, DDX27, DDX39A, DDX39B, DDX3X, DDX3Y, DDX43, DDX46, DDX5, DDX50, DDX55, DDX56, DDX59, DDX6, DEFA1, DEFA1B, DEFA3, DEFA4, DEFA6, DEFB103A, DEFB103B, DEFB104A, DEFB104B, DEFB105A, DEFB105B, DEFB106A, DEFB106B, DEFB107A, DEFB107B, DEFB109B, DEFB115, DEFB116, DEFB130A, DEFB130B, DEFB131A, DEFB134, DEFB135, DEFB136, DEFB4A, DEFB4B, DEGS1, DEMA1, DENND10, DENND1C, DENND4B, DENND6A, DENR, DERPC, DES, DGCR6, DGKA, DHRSX, DHX30, DHX40, DIABLO, DLGAP2, DMBT1, DMXL1, DNAAF10, DNAAF2, DNAJB12, DNAJB7, DNAJC14, DNAJC22, DNAJC28, DNAJC8, DNAL1, DNASE1, DNASE1L1, DNM2, DNMT1, DOC2B, DOCK6, DONSON, DOT1L, DPF2, DPH5, DPPA5, DPY30, DRD2, DSN1, DTX2, DUSP16, DUX4, DXO, DYNC1H1, DYNC2I2, DYNLL1, DYNLT1, DYNLT2B, DYSF, EAPP, EBI3, EBP, ECH1, ECM1, EEF1A1, EEF1AKMT2, EEF2, EEF2KMT, EGFL8, EGLN2, EHBP1L1, EHMT2, EIF1AY, EIF2AK1, EIF2B1, EIF2S3, EIF3A, EIF3J, EIF4A1, EIF4H, EIF5, ELANE, ELAVL3, ELF1, ELF2, ELK3, EMC3, EMD, ENDOG, ENSA, EP300, EPO, EPOR, ERBB3, ERBIN, ERGIC3, ERICH1, ERMARD, ERMN, ERO1A, ERP29, ESCO1, ESPL1, ESYT1, ETFBKMT, ETS1, EVC, EVI2A, EVI2B, EVPL, EXD1, EXOC3, EXOSC2, EXTL2, EYA3, EZR, FAABTP, FADS3, FAIM, FAM135B, FAM161A, FAM177A1, FAM180B, FAM186A, FAM216A, FAM32A, FAM53B, FAM76A, FAM78A, FAM86B1, FAM86B2, FAM89B, FAM8A1, FAM90A10, FAM90A26, FAM90A7, FAM9C, FANCD2, FANCD2OS, FASTKD1, FBF1, FBRS, FBXL18, FBXL20, FBXL22, FBXO11, FBXO24, FBXO25, FBXO28, FBXO45, FCHO1, FDPS, FDX2, FEM1A, FGF11, FGFR4, FIMP1, FKBPL, FKRP, FLNA, FLT3LG, FNBP1, FNBP4, FNTA, FOS, FOSB, FOXK2, FOXO3B, FRG2, FRG2B, FRMD8, FSCN1, FTH1, FTSJ1, FUCA1, FUS, GABARAPL1, GABBR1, GABPB1, GABPB2, GAL3ST4, GALE, GANAB, GARIN5B, GART, GATAD2B, GCH1, GDF11, GDPD3, GDPGP1, GFY, GGA3, GGTLC2, GGTLC3, GHDC, GHSR, GIGYF1, GIMAP2, GIMAP4, GIMAP6, GINM1, GJA9, GJB1, GLE1, GLI2, GLS, GLS2, GLTPD2, GLUD1, GMEB1, GMPPA, GNAS, GNB2, GNG3, GNG5, GNPTAB, GOLGA6L1, GOLGA6L22, GOLGA6L4, GOLGA8S, GOLM2, GOLPH3L, GON4L, GP9, GPAM, GPC2, GPCPD1, GPN3, GPR108, GPR137C, GPR160, GPR174, GPR18, GPR183, GPR19, GPRIN2, GPSM2, GPSM3, GPX1, GPX4, GRB2, GRB7, GRIN3B, GRIPAP1, GRK7, GSAP, GSPT1, GTF2F1, GTF2H1, GTF2H2, GTF2H4, GTF2I, GTF2IRD1, GTPBP3, GTPBP6, H1-3, H1-4, H1-6, H2AC25, H2AC6, H2AC7, H2AC8, H2AZ2, H2BC26, H2BC4, H2BC5, H2BC6, H2BC7, H2BC8, H2BC9, H3-3A, H3-5, H3C4, H3C6, H3C7, H3Y2, H4C3, H4C4, H4C5, H4C6, H4C7, HACD3, HAMP, HAS3, HAT1, HAUS6, HBEGF, HCAR1, HCAR2, HCAR3, HCRT, HDAC1, HEATR3, HEATR4, HECTD1, HELZ, HERC1, HERPUD2, HEXD, HFE, HGSNAT, HINT1, HIP1, HLA-B, HLA-DMA, HLA-DMB, HLA-DOA, HLA-DOB, HLA-DPA1, HLA-DPB1, HLA-DQB2, HLA-DRA, HLA-F, HLA-G, HMGA1, HMGB4, HMGCL, HMX1, HNRNPA2B1, HNRNPA3, HNRNPC, HNRNPCL1, HNRNPCL2, HNRNPCL3, HNRNPCL4, HNRNPH1, HNRNPL, HNRNPM, HNRNPU, HNRNPUL1, HNRNPUL2, HOGA1, HORMAD1, HOXB1, HPD, HPS5, HSCB, HSD17B14, HSD17B8, HSDL2, HSFY1, HSFY2, HSH2D, HVCN1, HYCC2, ICAM1, ICAM2, ICAM3, ICAM4, ICAM5, IFI30, IFNAR1, IFNAR2, IFNGR1, IFNGR2, IFT81, IGLL5, IGSF21, IGSF9B, IHO1, IKZF4, IL10RB, IL11, IL12RB1, IL17RC, IL17RE, IL27RA, IL31, IL3RA, IL9R, ILF3, INAFM1, ING4, INHA, INO80, INPP5K, INSL3, INSR, INTS14, INTS5, IP6K2, IPO7, IQGAP1, IRF1, IRGM, IRX4, IRX6, ISCU, ISX, ISY1, ISY1-RAB43, ITCH, ITGAL, ITGB1BP2, ITM2B, ITPKC, IVNS1ABP, IZUMO4, JADE2, JAGN1, JAK3, JMJD1C, JMJD6, JPT1, JRK, JSRP1, JTB, KANK3, KASH5, KAT5, KAT6A, KAT6B, KAT8, KATNA1, KBTBD4, KCND1, KCNH4, KCNJ4, KCNK7, KCNK9, KCNMB3, KCNN1, KCNQ3, KCNRG, KCTD20, KCTD4, KCTD7, KDELR3, KDM2A, KDM2B, KDM5D, KEAP1, KHDC3L, KHDC4, KHSRP, KIF22, KIF27, KIF3C, KIFBP, KISS1R, KLB, KLF16, KLF2, KLF6, KLHDC1, KLHDC2, KLHL15, KLHL27, KLHL41, KLHL5, KLLN, KLRC3, KLRC4, KLRC4-KLRK1, KLRD1, KLRF1, KLRF2, KLRK1, KMT2E, KMT5A, KMT5C, KNL1, KNTC1, KPLCE, KPNA2, KPRP, KRI1, KRT39, KRT40, KRTAP1-1, KRTAP1-3, KRTAP1-4, KRTAP1-5, KRTAP2-1, KRTAP2-2, KRTAP2-3, KRTAP2-4, KRTAP3-1, KRTAP3-2, KRTAP3-3, KRTAP4-11, KRTAP4-12, KRTAP4-7, KRTAP4-8, KRTAP4-9, L2HGDH, LACTB, LAMTOR4, LARS1, LASP1, LASP1NB, LAT2, LATS1, LBHD1, LCE1A, LCE1B, LCE1C, LCE1D, LCE1E, LCE1F, LCE2A, LCE2B, LCE2C, LCE2D, LCE3A, LCE3B, LCE3C, LCE4A, LCE6A, LDB3, LDHA, LDHAL6A, LDHC, LDLR, LEFTY2, LGALS4, LGALS7, LGALS7B, LGALSL, LIAS, LIMA1, LIMD2, LIME1, LIN54, LINC02210-CRHR1, LINGO3, LIPC, LITAF, LKAAEAR1, LLPH, LMCD1, LMNB2, LOC100996750, LOC102723655, LOC102724197, LOC110384692, LOC112694756, LOC400499, LPAR4, LPAR5, LPAR6, LPIN2, LRCH4, LRRC37A, LRRC37A2, LRRC37A3, LRRC39, LRRC43, LRRC74B, LRRN4CL, LRSAM1, LRWD1, LSM1, LSM7, LSR, LTBP3, LTBP4, LYPLA2, LYRM7, LYSMD1, LZIC, MAG, MALL, MANBA, MAP2K2, MAP3K11, MAP3K12, MAP3K8, MAP4K5, MAP7D1, MAPK1IP1L, MAPK3, MAPT, MARCHF2, MARCHF7, MARCKSL1, MARVELD3, MAS1L, MAST3, MATR3, MAVS, MAZ, MBD3L1, MBLAC1, MBNL1, MCAT, MCCD1, MCHR1, MCL1, MECP2, MED11, MED16, MED18, MED20, MEFV, MEMO1, MEPCE, METTL16, METTL23, METTL4, MGARP, MGAT2, MIA, MICA, MICB, MICU1, MIDEAS, MIDN, MIF4GD, MIGA1, MILR1, MINDY1, MINDY2, MIOS, MIP, MISP, MISP3, MKNK2, MLEC, MLLT11, MOB3A, MOG, MORN3, MORN4, MOSPD3, MPDU1, MPHOSPH9, MPV17L2, MRI1, MRM2, MROH5, MRPL34, MRPL38, MRPL4, MRPL50, MRPS21, MRPS7, MRTFA, MSH6, MSI1, MSL1, MTCH2, MTCL2, MTHFD1, MTO1, MTRFR, MUC2, MUC21, MUC22, MUCL3, MXD1, MXRA7, MYBL1, MYBPC1, MYCBP, MYG1, MYL11, MYL6, MYL6B, MYO1C, MYO9B, MYT1L, MZB1, N4BP2, NABP2, NACA, NAGPA, NAIP, NAMPT, NANOS1, NANOS3, NARF, NASP, NBEAL1, NBPF15, NBPF26, NBR1, NCF1, NCMAP, NCOA1, NCOR1, NDC80, NDRG3, NDUFA1, NDUFA7, NDUFB3, NDUFC1, NDUFS3, NDUFS5, NDUFV2, NEK9, NELFE, NEMF, NEU1, NEXN, NFAT5, NFE2L2, NFE2L3, NFKBIA, NFKBIB, NFKBIL1, NFS1, NGRN, NIF3L1, NINJ2, NIP7, NKAIN4, NKRF, NKX6-2, NLGN2, NLGN4Y, NLRC4, NMB, NMNAT1, NMRK2, NMT1, NMUR1, NOL11, NOL7, NOMO1, NONO, NOSIP, NOTCH2NLR, NOTCH4, NPBWR2, NPFF, NPIPB12, NPIPB13, NPY4R2, NR1D1, NR2F6, NR3C1, NR4A2, NRBF2, NRROS, NSD3, NT5C, NT5C2, NTF3, NTM, NTRK3, NUCB1, NUDT1, NUDT3, NUFIP2, NUMBL, NUP210L, NUP43, NUP85, NUTM2A, NUTM2D, NVL, NYAP1, OAZ1, OBSL1, OCA2, OCEL1, OCM, ODAD3, OGDH, OGFOD3, OLFM1, OLR1, OMG, ONECUT3, OOEP, OPCML, OPN1LW, OPN1MW, OPN1MW2, OPN1MW3, OPRD1, OPRL1, OR10AC1, OR11H1, OR11H12, OR11H2, OR2H1, OR2H2, OR2J2, OR4C11, OR4C15, OR4C16, OR4F15, OR4F16, OR4F29, OR4F3, OR4F5, OR4F6, OR4K2, OR4K3, OR4M1, OR4N2, OR4Q3, OR5AU1, ORAI1, ORAI2, ORC1, ORC2, ORC3, ORMDL2, OTOS, OTUD5, OXTR, P2RX4, P2RX6, P2RY8, P4HTM, PA2G4, PAIP2, PAK2, PALM3, PATZ1, PBX2, PCBD1, PCBP1, PCBP2, PCDH11Y, PCED1B, PCLAF, PCMTD2, PCNX3, PCOLCE, PCP4, PCYT1A, PDCD4, PDE12, PDE4A, PDE4C, PDF, PDPR, PDS5A, PEAK3, PECAM1, PEX13, PEX26, PEX39, PFDN5, PHACTR4, PHAX, PHC3, PHKG2, PHLPP2, PHTF1, PI4K2A, PIANP, PIAS4, PICALM, PIGX, PIH1D1, PIK3AP1, PIK3CA, PIK3CD, PIK3R2, PILRA, PILRB, PIM2, PITHD1, PITPNA, PITPNC1, PKD2L2, PKLR, PKN3, PLAC8, PLAT, PLAU, PLCD3, PLCXD1, PLEK, PLEKHA2, PLEKHA4, PLEKHJ1, PLEKHO1, PLIN2, PLPP5, PLPP7, PLPPR1, PLPPR2, PLPPR3, PLVAP, PMAIP1, PMEL, PMS2, PNLIPRP1, PNLIPRP2, PNMA1, PNO1, PNRC1, PODNL1, POGZ, POLA2, POLE2, POLG2, POLR1H, POLR2A, POLR2D, POLR2E, POLR2J, POLR2J3, POLR3E, POMK, POMZP3, POP7, PORCN, POTEA, POTED, POTEH, POTEJ, POTEM, POU5F1, POU5F1B, POU6F1, PPIA, PPIAL4D, PPIAL4E, PPIAL4F, PPIG, PPIL3, PPIL4, PPM1B, PPM1E, PPM1N, PPP1CB, PPP1R11, PPP1R15A, PPP1R35, PPP1R8, PPP2CA, PPP2R3B, PPP2R3C, PPP2R5C, PPP3R1, PPP4C, PPP6C, PPT1, PPT2, PPTC7, PQBP1, PRAM1, PRAME, PRAMEF1, PRAMEF10, PRAMEF11, PRAMEF12, PRAMEF13, PRAMEF18, PRAMEF2, PRAMEF22, PRAMEF25, PRAMEF26, PRAMEF27, PRAMEF4, PRAMEF5, PRAMEF6, PRAMEF7, PRAMEF8, PRAMEF9, PRDM12, PRDX3, PRIMA1, PRKACA, PRKAR2A, PRKCH, PRKCI, PRKCSH, PRKRIP1, PRORP, PRPF3, PRPF38A, PRPF8, PRPH, PRPH2, PRPSAP1, PRR13, PRR14, PRR23D1, PRR23D2, PRR29, PRRC2B, PRRG2, PRRT1, PRRT1B, PRRT3, PRSS36, PRSS58, PRSS8, PRTN3, PRUNE1, PRY, PRY2, PSG1, PSG11, PSG3, PSG6, PSG7, PSG8, PSMA1, PSMA3, PSMA6, PSMB4, PSMB8, PSMB9, PSMD12, PSMG2, PSORS1C1, PSORS1C2, PSPC1, PSPN, PTAFR, PTBP1, PTBP3, PTCRA, PTEN, PTGES3, PTGR2, PTH2, PTP4A2, PTP4A3, PTPMT1, PTPN12, PTPN22, PTPRC, PTRH2, PURB, PUS10, PVRIG, PXDN, PXT1, PYCARD, PYM1, QPRT, QRICH2, QTRT1, R3HDM4, RAB10, RAB11B, RAB19, RAB21, RAB3A, RAB3D, RAB3IL1, RAB42, RAB43, RAB4B, RAB5B, RAB5IF, RAB8A, RAB8B, RABEP2, RABEPK, RABGEF1, RAD51C, RAD9B, RAP1B, RAP2B, RAPGEFL1, RARS2, RASA2, RASA4, RASA4B, RAVER1, RB1, RBBP8, RBKS, RBM12, RBM19, RBM20, RBM22, RBM3, RBM34, RBM39, RBMS2, RBMX, RBMY1A1, RBMY1B, RBMY1D, RBMY1E, RBMY1F, RBMY1J, RBP7, RBX1, RC3H1, RCBTB2, RCC1, RCC1L, RCN3, REG3A, REL, RELA, RESF1, REXO1, RFC2, RFX1, RGL3, RGS19, RHBDL2, RHOA, RHOBTB3, RHOD, RHOF, RILP, RILPL1, RILPL2, RIMBP3, RING1, RINL, RIOK3, RIOX1, RIT1, RLF, RLN3, RMC1, RNASEH1, RNASEH2C, RNF10, RNF111, RNF113A, RNF125, RNF157, RNF168, RNF187, RNF19A, RNF34, RNF38, RNF39, RNF4, RNF40, RNF41, RNF5, RNF7, ROMO1, RPA2, RPA3, RPEL1, RPF1, RPGRIP1, RPIA, RPL10, RPL12, RPL13A, RPL18A, RPL23, RPL28, RPL35, RPL36AL, RPL39, RPL41, RPL7L1, RPL9, RPLP0, RPP21, RPRD2, RPS10-NUDT3, RPS11, RPS26, RPS27L, RPS28, RPS4Y1, RPS4Y2, RPS6KA1, RPS7, RPUSD3, RRAGA, RRM2B, RSBN1, RSL1D1, RSRC2, RTN2, RUMY3, RUMY4, RUSC1, RXFP4, RXRB, S1PR2, S1PR5, SAA1, SAE1, SAMD1, SAMHD1, SAMSN1, SANBR, SAP25, SAR1B, SARAF, SARNP, SASS6, SAT1, SBDS, SBNO1, SBNO2, SCAI, SCAMP4, SCARF1, SCGB1C2, SCML1, SCNM1, SCYL1, SDE2, SEC11A, SEC24A, SELPLG, SEMA4B, SEMA6C, SENP3, SEPHS2, SEPTIN1, SEPTIN6, SEPTIN7, SERF1A, SERF1B, SERPINA1, SERPINA11, SERPINA12, SERPINA2, SERPINA6, SERPINA9, SERPINC1, SERPINF1, SERPINF2, SERPING1, SERTAD2, SERTAD3, SESN2, SET, SETD1B, SETDB1, SF3A2, SF3B1, SF3B5, SFPQ, SFT2D3, SFTA2, SFXN4, SGPP1, SH2B1, SHKBP1, SHLD2, SHLD3, SHOC1, SHOX, SIPA1, SIRT2, SIRT5, SIRT6, SKAP1, SKIC2, SKIDA1, SLA2, SLC11A1, SLC16A5, SLC17A7, SLC1A5, SLC23A1, SLC24A1, SLC25A17, SLC25A19, SLC25A20, SLC25A23, SLC25A33, SLC25A41, SLC25A45, SLC25A6, SLC2A14, SLC2A4RG, SLC30A6, SLC30A7, SLC35A1, SLC35A2, SLC35A3, SLC35B1, SLC35G6, SLC38A1, SLC38A5, SLC39A1, SLC39A5, SLC39A7, SLC43A2, SLC44A2, SLC44A4, SLC4A9, SLC51A, SLC5A5, SLC61A1, SLC6A2, SLC71A1, SLC7A4, SLC9A3, SLFN5, SLTM, SLX1A, SLX1B, SMAP2, SMARCA4, SMARCC2, SMCHD1, SMCO1, SMIM14, SMIM29, SMIM3, SMN1, SMN2, SMPDL3B, SMTNL1, SMYD4, SNN, SNRNP35, SNRPA, SNRPD1, SNRPE, SNTB2, SNTG2, SNX6, SOCS4, SON, SORCS3, SOS2, SOWAHD, SOX15, SOX18, SP1, SP100, SP3, SP7, SPACDR, SPAG1, SPAG11A, SPAG11B, SPAG4, SPAST, SPATA1, SPATA19, SPATA31A1, SPATA31A5, SPATA31A6, SPATA31A7, SPC24, SPDYC, SPDYE16, SPDYE2, SPDYE2B, SPDYE3, SPDYE6, SPEF1, SPEG, SPEGNB, SPEM1, SPEM2, SPEM3, SPG11, SPG7, SPHK1, SPMAP1, SPMIP10, SPMIP5, SPN, SPOUT1, SPPL2A, SPPL2B, SPPL2C, SPPL3, SPRY3, SPRYD4, SPRYD7, SPTAN1, SPTBN4, SPTSSA, SRCAP, SRGAP2B, SRGN, SRP54, SRP68, SRPK2, SRRM1, SRSF12, SRSF2, SRSF9, SRY, SSH2, SSUH2, ST13, ST7L, STAG1, STAG2, STAG3, STAR, STARD3NL, STAT1, STAT3, STAT5A, STAT5B, STAU1, STH, STK10, STK11, STK17A, STK17B, STK38, STRN3, STRN4, STX11, STX12, SULT1A3, SULT1A4, SULT6B1, SUMO2, SUOX, SUSD1, SWSAP1, SWT1, SYAP1, SYCE1, SYCP3, SYT11, SYT12, SYTL3, TAB2, TACO1, TAF1, TAF12, TAFA5, TAOK1, TAP1, TAP2, TARBP2, TARP, TARS2, TAS2R41, TASOR, TBC1D10B, TBC1D13, TBC1D25, TBC1D28, TBC1D3B, TBCC, TBL1Y, TBX6, TCEA2, TCF19, TCTA, TCTN1, TECPR2, TEFM, TEN1, TENT4B, TERF2, TET2, TEX14, TEX28, TFE3, TFR2, TFRC, TGIF1, TGIF2, TGIF2-RAB5IF, TGIF2LY, TGS1, THAP2, THEMIS2, THRA, TICAM1, TIGD3, TIGD4, TIGD7, TIMM13, TIMM17B, TIMM22, TIMM29, TIPE2, TKTL1, TLCD2, TLCD3B, TLDC2, TLE2, TLE6, TLK1, TLR8, TM4SF19, TM4SF5, TMCO2, TMED1, TMED10, TMED2, TMED4, TMED6, TMEM102, TMEM106A, TMEM116, TMEM119, TMEM120B, TMEM150B, TMEM156, TMEM160, TMEM181, TMEM190, TMEM191B, TMEM198, TMEM201, TMEM202, TMEM205, TMEM238, TMEM248, TMEM256, TMEM259, TMEM265, TMEM38A, TMEM41B, TMEM50B, TMEM52B, TMEM68, TMEM69, TMIGD1, TMOD4, TMPO, TMPRSS9, TMSB4X, TMSB4Y, TNFAIP3, TNFAIP8L2-SCNM1, TNFSF10, TNFSF12, TNFSF12-TNFSF13, TNFSF13, TNFSF14, TNFSF9, TNIP2, TNS1, TNXB, TOMM20, TOR1AIP1, TP53TG3, TP53TG3B, TP53TG3C, TP53TG3D, TP53TG3E, TP53TG3F, TPM4, TPO, TPPP, TRABD2B, TRAP1, TRAPPC13, TRAPPC14, TRARG1, TRERF1, TRIAP1, TRIM10, TRIM13, TRIM15, TRIM23, TRIM26, TRIM27, TRIM31, TRIM39, TRIM39-RPP21, TRIM40, TRIM47, TRIM65, TRIP10, TRIP4, TRMT13, TRMT44, TRNAU1AP, TROAP, TRPM7, TSBP1, TSC22D4, TSG101, TSNARE1, TSPAN11, TSPAN16, TSPO, TSPY1, TSPY10, TSPY2, TSPY3, TSPY4, TSPY8, TTC12, TTC19, TTC9C, TTLL12, TTLL13, TTLL6, TUBA1A, TUBA1C, TUBA8, TUBB4A, TUBB8B, TUBD1, TUBGCP5, TUFM, TULP2, TUT4, TWIST2, TXNDC11, TYK2, UBA1, UBALD2, UBAP2, UBD, UBE2B, UBE2K, UBE2L6, UBE2S, UBE2Z, UBE4B, UBR2, UBR5, UBTD1, UBXN1, UBXN2A, UBXN7, UGDH, UMAD1, UNC119B, UNC13D, UNC50, UPF3A, UPF3B, UPK3B, UPK3BL2, UQCC3, UQCRC2, UQCRHL, USE1, USF2, USH1C, USHBP1, USP11, USP17L1, USP17L10, USP17L11, USP17L12, USP17L13, USP17L15, USP17L17, USP17L18, USP17L19, USP17L2, USP17L20, USP17L21, USP17L22, USP17L24, USP17L25, USP17L26, USP17L27, USP17L28, USP17L29, USP17L3, USP17L30, USP17L4, USP17L5, USP17L7, USP18, USP20, USP3, USP34, USP36, USP37, USP4, USP42, USP50, USP7, USP8, USP9X, USP9Y, UTP4, UTP6, UTS2R, UTY, VAMP7, VARS2, VASP, VCL, VCPIP1, VCPKMT, VCY, VCY1B, VHL, VIL1, VMO1, VMP1, VPS26A, VPS26C, VPS29, VPS33A, VPS45, VPS4A, WBP1L, WBP2, WBP4, WDHD1, WDR11, WDR13, WDR18, WDR20, WDR38, WDR53, WDR6, WDR73, WDR81, WDR89, WHR1, WIPF2, WNK1, XBP1, XG, XIAP, XKR8, XPNPEP3, XPO1, YIPF2, YIPF4, YJU2, YJU2B, YME1L1, YPEL1, YPEL3, YTHDF2, YWHAZ, ZBED1, ZBED6, ZBTB12, ZBTB37, ZBTB38, ZBTB4, ZBTB46, ZBTB7A, ZC3H10, ZC3H11A, ZC3H4, ZC3H7A, ZCCHC8, ZCWPW1, ZDHHC11B, ZDHHC12, ZDHHC19, ZEB2, ZER1, ZFP14, ZFP30, ZFP57, ZFP82, ZFR2, ZFY, ZG16, ZGLP1, ZHX1, ZHX1-C8orf76, ZIC2, ZIC5, ZMIZ2, ZMPSTE24, ZMYM1, ZMYM3, ZMYM4, ZMYM5, ZMYND15, ZNF10, ZNF114, ZNF136, ZNF140, ZNF143, ZNF148, ZNF157, ZNF189, ZNF20, ZNF200, ZNF217, ZNF260, ZNF263, ZNF268, ZNF280A, ZNF280B, ZNF346, ZNF382, ZNF383, ZNF384, ZNF410, ZNF414, ZNF433, ZNF461, ZNF48, ZNF529, ZNF540, ZNF556, ZNF557, ZNF558, ZNF564, ZNF566, ZNF567, ZNF57, ZNF571, ZNF585A, ZNF585B, ZNF607, ZNF609, ZNF624, ZNF625, ZNF629, ZNF676, ZNF688, ZNF689, ZNF705B, ZNF705D, ZNF705G, ZNF709, ZNF747, ZNF763, ZNF764, ZNF768, ZNF77, ZNF771, ZNF774, ZNF785, ZNF821, ZNF844, ZNF875, ZNF878, ZNF891, ZNRD2, ZP3, ZSWIM4
